Paper: PMC4524439
Gene lists read by software from the paper's tables and supplementary files (Rummagene). Names were converted to human gene symbols, whatever the organism studied; row order is not kept.

Column: 13148_2015_116_MOESM1_ESM.docx-1-Gene_Name
Genes (19): HTRA1, VIPR1, RALGAPA1, CD55, ADAMTSL5, CAPN1, FOXP2, SIRT6, SOWAHB, SMARCC1, OR2H1, ZNF783, TAFA2, CPN1, MED15, CYP2A13, SNAI2, ISM1, LHPP

Column: 13148_2015_116_MOESM1_ESM.docx-7-Gene_ID
Genes (15): CLEC4E, PELO, ZNF695, FGL2, SAMD9L, MBLAC2, CD96, CT47A7, SLC16A6, HLA-A, HLA-C, HS6ST3, GPR174, HLA-DQA2, HLA-B

Column: 13148_2015_116_MOESM1_ESM.docx-8-Comparison_1
Genes (18): HLA-A, HLA-DOA, OR12D2, PPP1R11, HLA-DQA2, HLA-B, WHR1, TRIM27, HLA-F, HLA-C, HLA-DQA1, OR2H1, PSORS1C2, HLA-G, TAP1, HFE, HLA-E, HLA-DPB1
